Paper: PMC11419020
Source: Rummagene, which extracts columns of genes from supplementary tables. Genes are given as human symbols even where the study used another organism, and not in the table's order.

Column: media-2.xlsx-S9-Supplementary_Table_9_Results_of_colocalization_between_miR-QTLs_and_host_gene_eQTLs_for_106_miRNA-host_gene_pairs; media-2.xlsx-S9-Unnamed_1
Genes (59): ABLIM2, ANK1, ARL10, ATP2B2, ATP5MK, AVL9, B9D1, CACNG8, CCDC61, CCPG1, CHLSN, CHPF2, CHRM2, COL27A1, COPZ1, COPZ2, DGCR8, EML2, FADS1, FAM114A1, FBXL18, FBXL7, FOCAD, GIPR, GPC1, GRID1, GRM8, HDAC4, KIAA0930, KLF7, MAP2K4, MCM7, MEST, MYH7B, MYO1E, NSRP1, OSBP2, PDE2A, PDHX, PPARGC1B, PPIL2, PYROXD2, RCL1, RNF130, SDCCAG8, SEC24B, SH3TC2, SLIT3, STRN3, TANGO2, TENM4, TMEM245, TPM3, TRPM3, UGT8, WWP2, XKR6, ZNRF2, ZRANB2

Column: media-2.xlsx-S10-Supplementary_Table_10_Results_of_colocalization_between_miR-QTLs_and_host_gene_pQTLs_for_52_miRNA-host_gene_pairs; media-2.xlsx-S10-Unnamed_1
Genes (38): ABLIM2, ANK1, ARL10, ATP2B2, ATP5MK, AVL9, CACNG8, COPZ1, EML2, FAM114A1, FBXL18, FOCAD, GIPR, GPC1, GRID1, GRM8, HDAC4, KIAA0930, KLHL3, MAP2K4, MYH7B, MYO1E, OSBP2, PDE2A, PDHX, PPIL2, PYROXD2, RCL1, STRN3, TANGO2, TENM4, TMEM245, TPM3, TRPM3, UGT8, VMP1, WWP2, XKR6

Column: media-2.xlsx-S11-Supplementary_Table_11_miR-QTLs_that_are_also_pQTLs_at_FDR_5_for_predicted_target_genes_of_their_respective_miRNAs; media-2.xlsx-S11-Unnamed_1
Genes (10): AARS1, CEP41, CLSTN3, CWF19L2, FAM117B, LYPLA2, NUAK1, PPFIA3, RASGRF1, TANGO2

Column: media-2.xlsx-S12-Unnamed_3; media-2.xlsx-S12-Unnamed_4
Genes (16): AARS1, CEP41, CLSTN3, COMT, CWF19L2, DNM3, FAS, KALRN, LYPLA2, PDHX, PPFIA3, RASGRF1, RNH1, TANGO2, TUBA1A, WARS1

Column: media-2.xlsx-S17-Unnamed_6
Genes (5): EDEM2, EFNA3, FADS1, GGT7, TMEM258
